Paper: PMC11272160
Source: Rummagene, which extracts columns of genes from supplementary tables. Genes are given as human symbols even where the study used another organism, and not in the table's order.

Column: elife-89367-supp1.xlsx-B_-_d4_amnion_1813_UP_genes-Gene_name
Genes (1799): A2ML1 ABCA1 ABCA4 ABCC10 ABCD1 ABCD3 ABCG2 ABHD17A ABHD8 ACAA1 ACADL ACE ACER3 ACKR3 ACOX3 ACP2 ACP3 ACSF2 ACSL1 ACSS2 ACTC1 ACTR10 ACVR2A ADAM10 ADAM19 ADAM28 ADAMTS1 ADAMTS18 ADAMTS2 ADAMTS3 ADAMTS5 ADAMTS6 ADAMTS9 ADAMTSL2 ADAMTSL4 ADAT3 ADCK5 ADCY6 ADGRA2 ADGRG1 ADGRG6 ADGRL2 ADHFE1 AFAP1 AFAP1L2 AGL AGO4 AGPAT3 AHCYL1 AHDC1 AHNAK AIF1L AKAP5 AKAP9 AKT3 ALAD ALCAM ALDH1A2 ALDH4A1 ALG14 ALPK2 AMER2 AMOT AMOTL1 AMOTL2 ANGPT1 ANKH ANKMY2 ANKRD1 ANKRD12 ANKRD44 ANKRD49 ANKRD52 ANKRD63 ANKS1A ANO4 ANO9 ANXA2 ANXA3 ANXA4 ANXA9 AP1G2 AP1S1 AP5S1 APBB3 APLNR APOL6 ARF6 ARFGEF2 ARHGAP10 ARHGAP18 ARHGAP24 ARHGAP28 ARHGAP29 ARHGAP31 ARHGAP32 ARHGAP6 ARHGDIA ARHGEF16 ARHGEF17 ARHGEF25 ARHGEF3 ARID1A ARID3A ARID5B ARL10 ARL15 ARL2BP ARL4C ARL6IP1 ARLN ARMCX1 ARMCX3 ARMCX6 ARPC3 ARPC5 ARRB1 ARSA ARSD ART5 ASTN2 ASXL1 ATG4A ATG7 ATN1 ATOSB ATOX1 ATP10D ATP11B ATP12A ATP1A1 ATP1B1 ATP2B1 ATP2B4 ATP6AP1 ATP6AP2 ATP6V0D1 ATP6V0E1 ATP6V1C2 ATP6V1H ATP7A ATP7B ATP8B1 ATP8B4 ATXN1 B2M B3GALT6 B3GLCT B3GNT2 B3GNT8 B3GNT9 B4GALT1 BAALC BACE1 BACH2 BAG3 BAHCC1 BAMBI BAZ2B BBS1 BCAM BCL2L11 BCL2L2 BCL6 BCL7C BCL9L BCORL1 BHLHE40 BHLHE41 BICD1 BLACAT1 BLOC1S3 BMF BMI1 BMP2 BMP2K BMP4 BMP7 BMPER BMPR1A BMPR2 BNC1 BNIPL BOC BORCS6 BTBD7 BTBD9 BTG1 BTG2 BTK BZW2 C11orf52 C11orf96 C19orf12 C1GALT1C1 C1RL C1orf105 C1orf115 C1orf159 C1orf198 C1orf21 C2orf72 C4orf33 C5orf15 C8orf58 CA10 CA12 CA2 CA5B CAB39L CACNA1C CACNB3 CACNG4 CADM1 CADPS2 CALCOCO1 CALD1 CALM2 CAMK1G CAMK2D CAMK2N1 CAMTA2 CANT1 CAP2 CAPN2 CAPN6 CAPNS1 CASD1 CASTOR2 CBLB CC2D1B CCBE1 CCDC102A CCDC120 CCDC121 CCDC126 CCDC167 CCDC186 CCDC191 CCDC22 CCDC3 CCDC57 CCDC69 CCDC71L CCDC80 CCDC85C CCDC92 CCKBR CCND3 CCNDBP1 CCNG2 CCNI CD1D CD48 CD63 CD99 CDC42 CDC42BPG CDC42EP4 CDC42SE1 CDC50A CDH1 CDH10 CDH11 CDH20 CDH3 CDH7 CDHR3 CDK19 CDK2 CDK6 CDKN1C CDON CDX1 CDX2 CDX4 CEBPA CEBPD CEMIP CEMIP2 CENPI CERCAM CERS6 CETN2 CFAP410 CFAP44 CFAP70 CFC1 CFLAR CGN CGNL1 CHD3 CHL1 CHN2 CHPF2 CHRD CHST1 CHST15 CILK1 CIMAP3 CIRSR CITED2 CLBA1 CLCN5 CLDN10 CLDN4 CLDN6 CLIC5 CLIP1 CLK1 CLK4 CLPB CLSTN2 CMTR2 CNIH3 CNKSR3 CNTFR CNTN4 COG6 COL11A2 COL21A1 COL25A1 COL3A1 COL4A5 COL4A6 COL5A1 COL6A1 COL6A5 COL6A6 COL9A2 COLEC12 COMMD3 COMT COPB2 COPG1 CORO1B CPD CPEB2 CPLANE1 CRABP2 CRACD CRACDL CRB2 CREB3 CREB3L2 CREB5 CREBRF CREG1 CRELD1 CRH CRHBP CRPPA CRTC3 CRYL1 CRYM CSAD CSF1 CSF1R CSF2RA CSGALNACT1 CSRP1 CST1 CST3 CTDSP1 CTHRC1 CTNNB1 CTNND1 CTSB CTSL CTSO CTSV CTTNBP2 CUL7 CUL9 CXCL12 CXCR4 CYB5D2 CYP11A1 CYP1B1 CYP27C1 CYRIA CYSLTR2 CYTH2 DAAM1 DAB2 DACH1 DACT1 DAG1 DAZAP2 DBI DBNL DCAF6 DCTN3 DDAH2 DDIT4L DECR1 DENND4A DENND4C DERA DGCR6 DHRS1 DHRS3 DIO2 DIO3 DIP2B DIRAS2 DLC1 DLG2 DLGAP4 DLL1 DLX2 DLX3 DLX5 DLX6 DMD DMRTA2 DNAH11 DNAI4 DNAJA1 DNAJB1 DNAJB9 DNAJC1 DNAJC15 DNAJC3 DNAJC30 DNAJC6 DOCK9 DOK4 DOK6 DOP1B DRC11 DRP2 DSC2 DSP DST DSTN DTX4 DUSP2 DUSP3 DYNC1I1 DYNC1I2 DYNLL1 EBF2 EDEM2 EDNRB EFEMP2 EFHD1 EFNA1 EFNB1 EFS EGFR EGLN1 EHD1 ELF1 ELF2 ELF4 ELMO1 ELOVL1 EMID1 EMILIN2 EMP2 EN1 ENC1 ENDOD1 ENG ENPEP ENTPD3 ENTPD4 EOLA1 EPAS1 EPB41L3 EPB41L4A EPC1 EPCAM EPHB1 EPHB2 EPHB3 EPHB6 EPM2AIP1 EPN3 EPOP EPSTI1 ERBB3 ERCC6 ERLEC1 ERP27 ERRFI1 ERV3-1 ERVH48-1 ESYT2 ETV3 EVA1A EVX1 EXPH5 EYA1 EYA2 EZR FAABTP FADS6 FAM110A FAM110B FAM114A1 FAM120B FAM184A FAM20A FAM20B FAM228B FAM3A FAM43A FAM89A FAM89B FAT2 FAXDC2 FBLN1 FBN2 FBN3 FBRS FBXL14 FBXL17 FBXL2 FBXO32 FBXO33 FBXO8 FBXW7 FCSK FDX1 FER FEZ1 FEZ2 FGF10 FGFBP1 FGFR3 FHIP2A FHIP2B FIGN FIGNL2 FKBP9 FLNC FLRT2 FLRT3 FMR1 FN1 FNIP2 FNTB FOSL2 FOXF2 FOXI3 FOXK1 FOXO3 FOXO4 FOXP2 FOXP4 FPGT FRAS1 FREM1 FREM2 FRMD4B FRMD6 FRRS1 FRS2 FRY FSCN1 FST FSTL1 FURIN FUT4 FUT8 FZD1 FZD4 FZD6 FZD8 FZR1 GAB2 GABARAP GABRP GAD1 GADD45A GADD45G GALC GALNT1 GALNT10 GALNT11 GALNT4 GALNT6 GALT GAS1 GAS7 GATA2 GATA3 GATA5 GATA6 GBA1 GCLM GCNA GCNT1 GDF6 GDPD5 GFRA1 GGCX GGH GJA1 GJD2 GLA GLB1 GLCE GLDN GLI3 GLMP GM2A GMPPB GOLGA1 GOLGA2 GOLGA3 GOLGA4 GOLM1 GOSR2 GPAT3 GPR157 GPR37 GPR39 GPR50 GPR78 GPR85 GPRC5A GPRC5C GPRIN3 GPSM2 GPSM3 GPX7 GRAMD2B GREB1L GREM1 GREM2 GRHL1 GRHL2 GRHL3 GRINA GRN GSDMB GSDME GSK3B GSN GSTK1 GSTM3 GSTO1 GTF2IRD2 GTF2IRD2B GUCY1A1 GUCY1B1 H1-2 H3C10 H3C6 H6PD HAND1 HAPLN1 HAS2 HBP1 HDHD3 HDIP1 HEBP1 HECA HEG1 HELZ HEMK1 HEPH HERC1 HERC3 HEXA HEXIM1 HEY1 HFE HGF HGSNAT HIC2 HID1 HIPK3 HLA-DQB1 HLA-DRB5 HMGA2 HMGCR HMGCS1 HMX1 HNMT HNRNPH2 HOMEZ HOOK3 HOXA13 HOXB1 HOXB2 HOXB3 HOXB6 HOXD1 HPGD HPS1 HPS6 HPSE HS6ST2 HS6ST3 HSD17B11 HSPA1A HSPA1B HSPA1L HSPA5 HSPA8 HSPB1 HSPB8 HTR1E HTRA1 HYCC2 IAH1 ID1 ID2 ID4 IDI1 IER5 IER5L IFI16 IFI6 IFT70A IGDCC3 IGF1 IGF2 IGFBP3 IGFBP5 IGFBP7 IGSF3 IKZF2 IL17D IL17RC IL17RE IL18 IL1R1 IL6ST INHBA INO80B INPPL1 INSIG1 IQCE IQGAP1 IRF2BP2 IRF6 IRGQ IRS1 IRX3 ISL1 ISM1 ITFG1 ITGA9 ITGAV ITGB1 ITGB5 ITGB8 ITM2B ITM2C ITPKC ITPRID2 ITPRIPL2 ITSN2 JADE3 JCAD JHY JOSD2 JUN JUND JUP KALRN KANK1 KANK4 KAT2B KCNB1 KCNC3 KCNH8 KCNJ12 KCNJ13 KCNK1 KCNK12 KCNK13 KCNS1 KCNV1 KCTD1 KCTD10 KCTD12 KCTD13 KCTD21 KDM3A KDM4B KDM5A KDM6B KHDRBS3 KIAA1217 KIF16B KIF26B KIF5B KIFAP3 KIFC2 KLF4 KLF5 KLF6 KLF8 KLHDC9 KLHL22 KLHL24 KLHL27 KLHL9 KMT2C KREMEN1 KRT18 KRT19 KRT7 KRT8 L3MBTL4 LAMA4 LAMA5 LAMB1 LAMB2 LAMB3 LAMC1 LAMC2 LAMP2 LAMTOR3 LANCL3 LBH LCA5 LCAT LCP1 LDLR LDLRAD2 LDLRAD4 LEF1 LEFTY2 LEPROT LGALS3 LGR4 LGR5 LHFPL2 LHFPL6 LHX1 LIMA1 LIMCH1 LIPG LIX1 LMBRD1 LMNA LMOD2 LNPEP LNX1 LONRF2 LPAR1 LPAR6 LPCAT2 LPIN3 LPP LRCH1 LRFN5 LRP1 LRP10 LRP1B LRP2 LRPAP1 LRRC1 LRRC27 LRRC32 LRRC3B LRRC4 LRRC41 LRRC4C LRRN1 LRRN3 LRRN4 LSAMP LTBP1 LTBP2 LUM LURAP1L LY6E LYN LYPD1 LYPD6 LYPD6B LYSMD2 LYST MAB21L3 MACIR MAF MAFB MAGED1 MAGED2 MAGED4B MAGEH1 MAGI3 MALT1 MAN1A1 MAN1A2 MAN2B2 MANBA MANEA MANF MAP1A MAP1B MAP2 MAP3K1 MAP3K8 MAPK4 MAPKAPK2 MAPT MARCHF8 MARK1 MAX MBD6 MBNL2 MBNL3 MBOAT7 MCHR1 MCOLN1 MCOLN3 MCTP2 MDFI MDGA1 MDK MED12 MED12L MED13L MED31 MEGF9 MEIS1 MEIS2 MERTK MESD MESP1 MEST METRNL METTL24 MEX3A MEX3D MFAP3L MFSD1 MGAT3 MGST3 MICALL1 MIDEAS MINAR1 MITF MIXL1 MLLT11 MLLT3 MLLT6 MMD MMP14 MMP15 MOB3A MORF4L2 MPC2 MPZL1 MROH1 MRTFB MSL3 MSMO1 MST1 MSX1 MSX2 MTCL2 MTMR10 MTMR11 MTSS1 MTSS2 MTUS1 MTUS2 MVD MVK MXD1 MXD4 MXI1 MXRA5 MXRA8 MYADM MYCT1 MYD88 MYH9 MYL12B MYL5 MYL6 MYL9 MYLK3 MYO1B MYO5B MYO6 MYOCD MYOF MYORG MYZAP MZF1 NAALADL2 NAB2 NABP1 NADSYN1 NAGK NATD1 NAV2 NBEAL2 NBPF20 NCALD NCKAP5 NCOA6 NDN NDRG1 NDRG2 NDST1 NECTIN2 NECTIN4 NEDD9 NEFM NES NEU1 NF1 NFE2 NFIL3 NFKBIA NFYA NHERF1 NHSL3 NICN1 NID2 NINL NKX3-1 NMNAT1 NMNAT2 NNT NOD1 NOG NOL4L NOS2 NOTCH3 NOTUM NPBWR1 NPC2 NPFF NPNT NPR3 NRIP1 NRK NRP1 NRP2 NRSN2 NRXN3 NSDHL NTF3 NTF4 NTNG1 NTRK2 NTS NUAK1 NUDT18 NUDT4 NUDT4B NUDT8 NXPH2 NXPH3 NYNRIN OAF OBSL1 OLFML3 OPCML OPHN1 OPRK1 OPTN OSBPL5 OSBPL9 OSCP1 P2RY2 P2RY6 P3H2 P4HA2 P4HB PAK6 PALLD PALS1 PAMR1 PAPPA2 PAQR8 PARD6B PARP8 PARVA PATJ PBXIP1 PCDH17 PCDH19 PCDH20 PCDH7 PCDH8 PCDHA4 PCDHAC2 PCDHB13 PCDHB2 PCDHB8 PCDHB9 PCDHGA10 PCDHGB2 PCDHGB4 PCDHGB7 PCGF3 PCMTD1 PCNX4 PCYT2 PDCD4 PDE10A PDE3A PDE4D PDGFC PDGFRA PDPN PDZD2 PDZRN3 PEDS1 PEF1 PEG10 PERP PET100 PEX6 PFKL PGLS PHACTR1 PHC2 PHF11 PHF2 PHOX2A PI4KA PIAS1 PIEZO2 PIK3R1 PINK1 PIP4K2A PIP4K2C PITX2 PKDCC PKNOX2 PKP2 PKP3 PLA2G2A PLA2R1 PLAAT5 PLAGL1 PLBD1 PLCXD3 PLD3 PLEKHG4B PLIN2 PLOD2 PLPP1 PLPP3 PLXDC2 PLXNA2 PLXNA3 PLXNC1 PM20D2 PMP22 PNRC1 POFUT4 POGLUT3 PON2 POSTN POU4F1 PPARA PPARG PPARGC1A PPFIBP1 PPIB PPIC PPM1L PPP1CB PPP1R13B PPP1R13L PPP1R2 PPP1R2B PPP1R3D PPP1R9B PRDM1 PRICKLE2 PRKCA PRKCD PRKCE PRKCH PRKD1 PRKX PRLR PRMT2 PROCR PRODH PROM2 PROS1 PROX1 PRPH PRR15 PRRG4 PRRT4 PRRX1 PRSS12 PRSS23 PRTG PSD4 PSTPIP2 PTCH1 PTGER3 PTGR3 PTGS2 PTH1R PTK7 PTN PTPN14 PTPRF PTPRM PTS PWWP3B PXDC1 PXN PYGO1 QDPR QPRT RAB11FIP1 RAB15 RAB25 RAB30 RAB31 RAB4B RAB5B RAB6C RADX RAI1 RALBP1 RALY RALYL RAMAC RAMACL RAP2C RAPGEF1 RAPGEF5 RARB RASD1 RASGEF1B RASGRF1 RASGRP1 RASSF10 RASSF7 RASSF9 RBBP8NL RBM24 RBM5 RBMS1 RBX1 RC3H1 RCOR3 RCSD1 RELN RERG RESF1 REST RETREG2 REV3L RGL2 RGPD3 RGPD5 RGS4 RGS5 RHOB RHOBTB2 RHOBTB3 RHOC RHOU RIMS2 RIN2 RIN3 RIPK4 RIPOR1 RNASE4 RNASEK RNF103 RNF149 RNF152 RNF180 RNF19A RNF217 RNF43 RNF6 RNPEPL1 ROBO2 ROR2 RORA RRAGB RREB1 RSRP1 RTL5 RTL8B RTL8C RTN2 RTN4 RTN4RL1 RUBCNL RUNX1 RYR2 S100A10 S100A11 S1PR1 S1PR3 SACK1B SAMD11 SAMD14 SAMTOR SAP30L SAT1 SATB1 SC5D SCAMP2 SCARA3 SCML1 SCN9A SCPEP1 SCT SCUBE3 SCYL3 SDC2 SDC3 SDC4 SDK1 SEC24B SEC24C SEC61A1 SEC61B SECISBP2L SEL1L SELENOM SELENOP SEMA3C SEMA3D SEMA3E SEMA6D SENP7 SEPTIN6 SEPTIN7 SEPTIN8 SERINC1 SERINC5 SERPINB8 SERPINB9 SERTAD1 SERTAD2 SERTAD3 SERTAD4 SESN3 SETBP1 SETD1B SEZ6L SFMBT2 SFT2D2 SFXN2 SGCG SGK1 SGK3 SGMS1 SGPP1 SGSM2 SH2D4A SH3BP5 SH3KBP1 SH3PXD2A SHANK1 SHB SHC2 SHD SHTN1 SIPA1L2 SIRAL2 SIRT2 SKIDA1 SLC10A3 SLC12A2 SLC12A4 SLC13A5 SLC15A1 SLC16A10 SLC16A13 SLC16A3 SLC16A4 SLC16A6 SLC16A9 SLC20A2 SLC22A23 SLC22A5 SLC25A16 SLC2A1 SLC2A13 SLC2A14 SLC2A3 SLC30A10 SLC33A1 SLC35A2 SLC35B2 SLC35B3 SLC35D1 SLC35D2 SLC35F6 SLC36A4 SLC38A1 SLC38A10 SLC40A1 SLC44A1 SLC44A2 SLC49A3 SLC4A8 SLC60A2 SLC61A1 SLC7A2 SLC7A5 SLC8A1 SLCO2A1 SLFN5 SLIT3 SLITRK1 SLK SMAD3 SMAD6 SMAD7 SMAD9 SMAGP SMARCA2 SMIM10L2B SMIM32 SMPD1 SMPDL3A SMTN SMTNL2 SMYD2 SNAI2 SNAP29 SNX14 SNX29 SOAT1 SOCS3 SOCS6 SORCS2 SORT1 SOS2 SOWAHA SOWAHC SOX17 SOX4 SOX5 SOX7 SOX9 SP5 SP6 SPARC SPARCL1 SPHK1 SPHK2 SPIN4 SPINT1 SPINT2 SPIRE2 SPMIP5 SPNS2 SPOPL SPP1 SPPL2A SPRING1 SPRY2 SPRYD3 SPSB1 SPSB4 SPTBN1 SPTLC3 SQLE SRC SSR2 SSTR1 ST3GAL1 ST3GAL2 ST3GAL6 ST6GALNAC5 ST8SIA2 ST8SIA6 STAP2 STARD10 STAT2 STBD1 STOM STON1 STON2 STS STT3B STX5 STYK1 STYXL2 SUCO SUFU SUMF1 SUN2 SUSD1 SVEP1 SVIL SYDE2 SYF2 SYNDIG1 SYNGR1 SYNJ1 SYNM SYPL1 SYS1 SYT7 SYTL5 SZT2 TAB3 TAC3 TACC1 TACSTD2 TAGLN2 TAGLN3 TANC1 TANC2 TBC1D1 TBC1D10A TBC1D10B TBC1D12 TBC1D25 TBC1D9 TBCA TBX3 TBX6 TBXT TCAF1 TCEAL1 TCEAL9 TCF25 TCF4 TCF7L2 TCIM TCIRG1 TCP11L2 TEAD1 TEAD3 TEN1 TENM4 TESK1 TET2 TFAP2A TFAP2B TFAP2C TFAP2E TFEB TFPI TGFB1 TGFB2 TGFBI TGM2 THBS3 THNSL2 THRB THSD7A TIGD6 TIMP2 TIMP3 TINAGL1 TIPE3 TLCD2 TLE3 TLE4 TLN2 TLR5 TM7SF2 TM9SF1 TMC5 TMCC3 TMED7 TMED7-TICAM2 TMEM102 TMEM127 TMEM132E TMEM139 TMEM150C TMEM154 TMEM163 TMEM164 TMEM175 TMEM179B TMEM229A TMEM234 TMEM263 TMEM35A TMEM37 TMEM50B TMEM51 TMEM54 TMEM64 TMEM9B TMF1 TMLHE TMOD1 TMOD2 TMPPE TMPRSS11E TMPRSS13 TMT1A TMTC1 TMTC2 TMUB2 TNC TNFAIP1 TNFAIP3 TNFAIP8 TNFRSF19 TNFSF15 TNRC18 TNS3 TOLLIP TOM1L2 TP53BP2 TP53INP1 TP53INP2 TP63 TPD52 TPD52L1 TPGS1 TPM1 TPP1 TPRG1L TRAF3IP2 TRAM2 TRAPPC9 TRIL TRIM17 TRIM38 TRIM45 TRIM5 TRIM55 TRIM8 TRIML2 TRIOBP TRMT9B TRO TRPM3 TRPM4 TRPM7 TSC22D1 TSC22D4 TSEN34 TSKU TSPAN14 TTC3 TTC7A TTC7B TTLL3 TTLL7 TUBA1A TUBB2A TUBB4B TULP4 TUSC1 TUT7 TVP23B TVP23C-CDRT4 TWF1 TWIST1 TWSG1 TYRO3 UBALD2 UBASH3B UBE2B UBE2J1 UBL3 UFC1 ULK1 UNC5B UNC5C UNC79 UPK2 USP18 USP20 USP35 USP43 USP47 USP51 UTRN UTS2R VAMP3 VAMP7 VAMP8 VEGFB VIM VIPR2 VMAC VPS11 VPS28 VPS35 VPS37B VPS37C VPS54 VSTM2L VTCN1 VWC2 WASHC3 WASL WBP1 WBP1L WDR13 WDR45 WDR6 WDR81 WDR86 WDR91 WDTC1 WFDC2 WFS1 WIPF1 WLS WNT3 WNT4 WNT5A WNT5B WNT6 WNT8A WNT9B WSB1 WSCD2 WT1 WTIP WWC3 WWTR1 XKR4 YAF2 YAP1 YIPF2 YPEL2 YPEL3 YPEL4 YPEL5 ZBED6 ZBTB1 ZBTB10 ZBTB22 ZBTB25 ZBTB33 ZBTB41 ZBTB42 ZC3H12B ZC3H12C ZCCHC2 ZCCHC24 ZDHHC24 ZEB2 ZFHX3 ZFP36 ZFP36L1 ZFPL1 ZFYVE1 ZFYVE16 ZHX1 ZMAT4 ZMIZ1 ZNF117 ZNF124 ZNF135 ZNF316 ZNF335 ZNF337 ZNF341 ZNF358 ZNF385A ZNF395 ZNF407 ZNF410 ZNF417 ZNF428 ZNF433 ZNF436 ZNF440 ZNF467 ZNF503 ZNF518B ZNF552 ZNF587 ZNF600 ZNF611 ZNF624 ZNF626 ZNF641 ZNF653 ZNF654 ZNF701 ZNF703 ZNF704 ZNF737 ZNF750 ZNF800 ZNF804A ZNF823 ZNF83 ZNF836 ZNF841 ZNRF2 ZSWIM8 ZZEF1

Column: elife-89367-supp1.xlsx-C_-_d4_amnion_2088_DOWN_genes-Gene_name
Genes (2075): A1BG A4GALT AARD AARS1 AASS ABAT ABCA2 ABCA3 ABCB6 ABCC8 ABCE1 ABCG1 ABHD14B ABHD17C ABHD6 ABTB3 ACACB ACAD11 ACAD8 ACAP1 ACAT1 ACBD4 ACBD7 ACOT11 ACOT7 ACOXL ACSBG1 ACSL6 ACSM3 ACTA1 ACTN3 ACTR3B ACTRT3 ACVR1C ADA ADAM15 ADAM23 ADAM33 ADAMTS14 ADAMTS15 ADAMTS16 ADAMTS20 ADAMTS4 ADAMTS8 ADAP1 ADAT2 ADCY1 ADCY2 ADCY3 ADCY5 ADCY9 ADCYAP1R1 ADD2 ADGRB1 ADGRB2 ADGRE2 ADGRG2 ADGRL1 ADGRL3 ADGRV1 ADISSP ADM ADM2 ADORA2A ADORA2B ADPRM ADRA1A ADRA2A ADRA2B ADSS1 AEN AFF2 AFMID AGMAT AGPAT5 AGTPBP1 AHNAK2 AIG1 AK4 AK5 AK7 AKAP7 AKNA ALDH1A3 ALDH1B1 ALDH1L2 ALDH3A2 ALG6 ALKBH8 ALPL ALS2CL AMIGO1 AMIGO3 AMPD3 AMPH AMT AMZ1 ANAPC1 ANK1 ANK2 ANKDD1A ANKLE1 ANKRD13B ANKRD18A ANKRD18B ANKRD24 ANKRD33B ANKRD34B ANKRD35 ANKS6 ANO1 ANOS1 AOX1 AP1S3 AP3B2 AP3M2 APBA2 APC2 APCDD1L AQP4 ARAP3 ARC ARFGEF3 ARG2 ARHGAP22 ARHGAP23 ARHGAP26 ARHGAP45 ARHGAP9 ARHGEF4 ARHGEF6 ARID5A ARK2C ARL4A ARMC6 ARNT2 ARRB2 ARRDC4 ARTN ASMTL ASNS ASPHD1 ASPHD2 ASPNAT ASS1 ASTN1 ATCAY ATF3 ATF5 ATF7IP2 ATG4C ATL1 ATP10A ATP1A2 ATP1A3 ATP1B2 ATP23 ATP2A3 ATP6V1E2 ATXN7L2 AUNIP AUTS2 AVPI1 B3GALT1 B3GALT5 B3GAT1 B4GALNT3 B9D1 BAG2 BAIAP2L2 BAIAP3 BBC3 BBS4 BBS9 BCAN BCAT1 BCAT2 BCHE BCL11A BDNF BEGAIN BEND3 BEX1 BEX2 BEX5 BHLHA15 BHMT BICDL1 BID BLM BLTP3A BMAL2 BMERB1 BMP6 BNIP1 BOLA3 BOP1 BRINP1 BRIX1 BRSK2 BSN BST2 BTBD17 BTN3A1 BTN3A2 BUB3 C10orf105 C12orf56 C13orf42 C14orf132 C14orf39 C16orf89 C17orf58 C1QBP C1QL1 C1QL3 C1QTNF4 C1R C1S C1orf116 C1orf226 C1orf94 C20orf96 C2CD2 C3 C3orf18 C3orf70 C3orf80 C4orf36 C4orf50 C6orf132 CA7 CABP1 CABYR CACHD1 CACNA1A CACNA1B CACNA1G CACNA1H CACNA1I CACNB1 CACNB4 CACNG5 CACNG7 CAD CADM2 CADM3 CALB1 CALCA CALCB CALCRL CALN1 CAMK1 CAMK1D CAMK2N2 CAMK4 CAMKK1 CAMKV CAND2 CAPN5 CAPS2 CARD10 CARD11 CARD19 CARMIL2 CARMIL3 CARS1 CAV1 CAVIN1 CAVIN3 CBARP CBLN1 CBR1 CBX4 CBX6 CCDC110 CCDC112 CCDC136 CCDC138 CCDC141 CCDC144A CCDC169 CCDC172 CCDC177 CCDC181 CCDC74A CCDC77 CCDC78 CCDC85B CCDC86 CCDC88A CCL2 CCM2L CCN2 CCNB1IP1 CCND1 CCND2 CCNJL CD109 CD200 CD248 CD302 CD320 CD4 CD40 CD44 CD72 CD74 CD82 CD83 CDA CDC25A CDC42EP1 CDC42EP2 CDC42EP3 CDC45 CDC6 CDC7 CDCA7L CDH23 CDH4 CDH8 CDHR1 CDIP1 CDK5R1 CDR2 CDS1 CDYL2 CEBPB CEBPG CEBPZ CELF2 CELF4 CELF5 CENPM CENPV CENPVL2 CENPVL3 CEP68 CERS1 CES3 CFAP20DC CFAP263 CFAP298 CFAP69 CFAP91 CFAP92 CFAP95 CGAS CGREF1 CGRRF1 CHAC1 CHAC2 CHAF1A CHCHD10 CHCHD6 CHD5 CHEK2 CHGA CHML CHP2 CHRDL1 CHRFAM7A CHRM3 CHRNA3 CHRNA4 CHRNA5 CHRNA7 CHRNA9 CHRNB2 CHST13 CHST4 CHST7 CHST8 CHST9 CHSY3 CILP2 CITED4 CKB CKMT1A CKMT1B CLCN2 CLCN4 CLDN11 CLGN CLIC6 CLIP2 CLTCL1 CLU CLVS2 CLYBL CMAS CMBL CMPK2 CMTM7 CMTM8 CNFN CNIH2 CNKSR2 CNMD CNNM1 CNRIP1 CNTN1 CNTN2 CNTNAP1 CNTNAP3 CNTNAP3B COA7 COBL COCH COL4A4 COL8A2 COL9A1 COLGALT2 COQ3 COQ8A CORO1A CORO2B COTL1 COX19 CP CPE CPEB1 CPT1A CPT1C CR2 CRABP1 CRACR2B CRIP2 CRIP3 CRIPTO CRIPTO3 CRMP1 CROCC CRYBG1 CRYBG2 CSMD2 CSPG4 CTH CTNNA2 CTNND2 CTPS1 CTSK CTU2 CUTC CUX2 CUZD1 CXCL3 CXCL5 CXCL6 CXCR2 CXXC4 CYB5D1 CYB5R5 CYBRD1 CYFIP2 CYP26A1 CYP27B1 CYP2S1 CYP2U1 CYP4V2 CYTL1 CYYR1 DAAM2 DACH2 DACT2 DAGLA DBNDD1 DBP DCAF12L1 DCAF17 DCHS2 DCLK1 DCTPP1 DCUN1D5 DDAH1 DDB2 DDIT3 DDIT4 DDR2 DDX21 DDX25 DDX60 DDX60L DENND2A DENND3 DEPTOR DESI2 DGAT2 DGKB DGKH DGLUCY DHRS2 DHX33 DIMT1 DIRAS1 DIS3L DISC1 DIXDC1 DKC1 DLEU7 DLGAP1 DLGAP3 DMC1 DMKN DNAJA3 DNAJB5 DNAJC18 DNER DNM1 DNMT3B DOC2A DOC2B DOCK10 DOCK2 DOCK3 DOCK5 DOK1 DPF1 DPP4 DPP6 DPPA2 DPPA4 DPY19L2 DPYSL3 DPYSL4 DPYSL5 DRC4 DSC3 DSCC1 DSE DSEL DTD1 DTD2 DTL DTNA DTNB DTX1 DTX3L DUS4L DUSP16 DUSP26 DUSP4 DUSP7 DYDC2 DYNLT5 DZANK1 DZIP1L E2F1 EAF2 EBPL ECHDC3 ECSIT EDNRA EEF1E1 EEF2K EEF2KMT EFHC2 EFR3B EGFL6 EGR1 EHBP1L1 EHD4 EIF2AK4 EIF2B3 EIF4E3 EIF4EBP1 ELAVL2 ELFN1 ELFN2 ELL3 ELN ELOVL2 EML5 EMX1 ENHO ENO2 ENOPH1 ENPP2 ENTR1 ENTREP1 ENTREP2 EPDR1 EPHA1 EPHA2 EPHA8 EPHX3 EPS8L1 ERVMER34-1 ESYT3 ETNK2 ETNPPL ETS2 ETV1 ETV4 ETV5 EXO1 EXOC3L2 EXOG EXOSC5 FABP3 FADS3 FAHD2B FAM110C FAM124A FAM131B FAM133A FAM149A FAM161A FAM167A FAM171B FAM174B FAM20C FAM216A FAM221A FAM222B FAM229B FAM241A FAM241B FAM78A FAM78B FAM86B1 FARSB FAS FAXC FBLL1 FBLN2 FBXL16 FBXO27 FBXO41 FBXO43 FCHO1 FDX2 FGD4 FGF12 FGF19 FGF2 FGF4 FGFBP3 FGFR1 FGFR4 FGFRL1 FHIP1A FHL1 FHL2 FILIP1 FKBP5 FLT1 FLT4 FLVCR2 FMN2 FMNL1 FNDC10 FOSL1 FOXA3 FOXB1 FOXD3 FOXH1 FOXJ1 FOXL2NB FOXN2 FOXO6 FRMD5 FRRS1L FRZB FSD1L FUT1 FUT9 FXN FXYD5 FZD2 FZD5 FZD7 G0S2 GABRA2 GABRA3 GABRA5 GABRB3 GABRE GABRG1 GABRG2 GABRQ GAL GAL3ST1 GAL3ST3 GAL3ST4 GALM GALNT12 GALNT16 GALNT18 GALNT3 GAP43 GAREM2 GARS1 GART GASK1A GATM GBX2 GCAT GCK GCNT2 GDAP1 GDAP1L1 GDF1 GDF15 GDF3 GDPD1 GDPD2 GFOD1 GFPT2 GFRA2 GINS2 GJD3 GK GLB1L2 GLB1L3 GLCCI1 GLI1 GLI2 GLP1R GLRX GLS GLS2 GLT1D1 GLT8D2 GLYATL1 GMDS GNA14 GNAL GNAO1 GNAZ GNB5 GNG11 GNG2 GNG4 GNL3 GNPNAT1 GOLGA6A GOLGA6D GOLGA6L10 GOLGA6L9 GOLGA8H GOLGA8O GOT2 GPATCH4 GPC2 GPC4 GPM6A GPR135 GPR143 GPR153 GPR160 GPR176 GPR27 GPR3 GPR63 GPRASP3 GPRC5B GPRIN1 GPRIN2 GPT2 GRB10 GRB14 GRIA3 GRIA4 GRID2 GRIK2 GRIK5 GRIN2A GRIN2B GRIN2D GRIP2 GRM3 GRM4 GRPEL2 GRPR GRTP1 GSR GSTO2 GTF2H2 GTF2IRD1 GUCY1A2 GYPC H1-0 H2AC25 H2AC6 H2BC11 H2BC15 H2BC26 H2BC8 H3C14 H4C14 H4C15 H4C3 HAGHL HAP1 HAPLN3 HAPLN4 HAS3 HAUS7 HBEGF HCN1 HCN4 HDAC11 HDHD5 HECW1 HELLS HENMT1 HES3 HES6 HESX1 HEYL HGH1 HHEX HHLA1 HIP1 HLA-DOA HLA-DPB1 HLA-F HLTF HMCN1 HMCN2 HMX2 HNF4G HOMER1 HPCAL4 HPRT1 HRH2 HRH3 HRK HS3ST5 HSCB HSD11B1L HSD11B2 HSD17B6 HSPA12A HSPA12B HSPA4L HSPD1 HTR1D HTR2C HTR3A IARS1 ICA1 ICAM1 ICAM3 IDH3A IDO1 IER2 IFFO2 IFI30 IFIT1 IFIT5 IFITM1 IFITM2 IFT56 IGDCC4 IGFBP4 IGSF11 IGSF21 IGSF8 IGSF9B IKBKE IL11 IL12RB2 IL17RB IL17RD IL1RAP IL20RA IL20RB IL27RA IL34 IL6R ILDR1 ILDR2 IMPDH1 INA INHBE INKA2 INPP5D INTS13 IQCB1 IQGAP2 IQSEC2 IRAK1BP1 IRAK3 IRF4 IRS2 IRS4 ISG15 ISOC2 ITGA6 ITGA7 ITIH5 ITM2A ITPK1 ITPR1 ITPR3 ITPRIPL1 JADE1 JAG2 JAK3 JAKMIP1 JAKMIP2 JAKMIP3 JAM2 JARID2 JAZF1 JMJD7 JMJD7-PLA2G4B JPH1 JPH4 KAT2A KAT6B KATNB1 KCMF1 KCNAB2 KCND2 KCNG1 KCNH2 KCNJ10 KCNJ11 KCNK10 KCNK2 KCNK5 KCNN1 KCNN3 KCNQ2 KCNQ4 KCNQ5 KCNS3 KCNT2 KCTD17 KCTD3 KCTD8 KDM4A KDM4C KDM4D KDM8 KEL KHDRBS2 KHK KIAA0408 KIAA0825 KIAA0930 KIAA1549L KICS2 KIF15 KIF17 KIF1A KIF21A KIF21B KIF26A KIF5A KIF5C KIRREL2 KITLG KIZ KLF10 KLHL13 KLHL14 KLHL23 KLHL3 KLHL4 KLK10 KLKB1 KLRG1 KNDC1 KNOP1 KREMEN2 KRTCAP3 KSR2 KYAT1 L1CAM L2HGDH LAD1 LAMC3 LARGE2 LARP1B LARS1 LASP1NB LAYN LCK LCTL LDB2 LDLRAD3 LEFTY1 LENG9 LFNG LGI4 LHFPL1 LHFPL4 LHPP LHX4 LIAS LIF LIPE LIX1L LMO3 LNP1 LOXL3 LPAR3 LPAR4 LRAT LRATD1 LRCH2 LRFN1 LRFN4 LRGUK LRIG1 LRIG3 LRP11 LRP3 LRP8 LRRC2 LRRC20 LRRC34 LRRC37A2 LRRC49 LRRC4B LRRC55 LRRC75A LRRC8E LRRC9 LRRK1 LUZP2 LY75 LYAR LZTS1 M1AP MACC1 MAFA MAGI2 MAK16 MAL2 MAMDC2 MANSC1 MAP2K6 MAP3K21 MAP3K5 MAP6 MAP7D2 MAP7D3 MAPK12 MAPK8IP1 MAPKAPK3 MAPRE2 MARCHF1 MARCHF3 MARCHF4 MARS1 MARS2 MAST1 MAT1A MATK MBLAC2 MBOAT1 MBP MCF2L MCF2L2 MCM2 MCM5 MCMDC2 MCOLN2 MCTP1 MDN1 ME2 MEDAG MEF2B MEGF10 MEGF11 MEIOB MEIOC METRN METTL1 METTL21A METTL8 MFAP4 MFGE8 MFSD2A MGARP MGAT4C MGAT5B MGST1 MICAL2 MICB MID1IP1 MINDY4 MIPOL1 MISO1 MKX MLF1 MLPH MLXIPL MMP11 MMP16 MMP17 MMP25 MN1 MNS1 MOCOS MOCS1 MORN4 MOXD1 MPP2 MRAP2 MRGPRF MRM1 MRO MRPL42 MST1R MT1X MTCL3 MTCP1 MTERF3 MTHFD1 MTHFD1L MTHFD2 MTLN MTO1 MTRR MUC3A MUC4 MX1 MX2 MYBBP1A MYBPC2 MYC MYCL MYCN MYH14 MYO3A MYOZ3 MYRF MYRIP N4BP2L1 N4BP3 NABP2 NAGS NALF2 NANOG NANOGP8 NANOS1 NAP1L2 NAP1L3 NAV3 NBEA NCAN NCCRP1 NCR3LG1 NDRG4 NDUFAF2 NDUFAF4 NECAB2 NEFL NEGR1 NEIL2 NEIL3 NEK6 NELL2 NETO1 NEU3 NEURL1B NEXMIF NFASC NFATC2 NFE2L1 NFE2L3 NGFR NHERF2 NHS NIBAN1 NID1 NIFK NINJ1 NIPAL3 NKAIN1 NKAIN4 NKD2 NLE1 NLGN1 NLGN3 NLGN4X NLN NLRP12 NME1 NMI NMNAT3 NMRK2 NMU NOC3L NOLC1 NOP2 NOP56 NOPCHAP1 NOS1 NOS1AP NOS3 NOTCH1 NOVA1 NOVA2 NPAS1 NPDC1 NPL NPM3 NPR1 NPR2 NPTX1 NPTX2 NPTXR NPY5R NQO2 NR1D1 NR4A1 NR5A2 NR6A1 NRARP NRG1 NRG3 NRIP3 NRROS NRXN1 NRXN2 NSG1 NSMF NT5C3A NT5DC3 NT5M NTHL1 NTMT1 NTN1 NTRK3 NUDT10 NUFIP1 NUMBL NUP210 NUP35 NUP54 NXPE3 ODAD2 ODAD4 ODC1 OGFOD1 OLFM1 OLFM2 OLFML2A OLFML2B OLIG2 ONECUT1 ONECUT2 OPRD1 ORC1 ORC5 OSBPL6 OSMR OTUD6B OTUD7A OTULINL OTX2 OXCT1 OXCT2 OXNAD1 P2RX5 P2RY1 PACSIN1 PADI2 PAH PAIP2B PAK1 PAK1IP1 PAK5 PALD1 PAM16 PAPLN PAPSS2 PAQR4 PAQR5 PAQR9 PARD6A PARM1 PARP12 PARP14 PARP16 PARP9 PARVB PAWR PCBP3 PCDH1 PCK2 PCLO PCNX2 PCSK1 PCSK5 PCSK9 PCYOX1L PCYT1B PDCD2L PDE2A PDE4A PDE4B PDGFA PDLIM3 PDZD4 PEBP1 PER3 PEX5 PEX5L PGAP4 PGBD5 PGM1 PGM2L1 PGPEP1 PHC1 PHF19 PHF21B PHF7 PHLDB2 PHOSPHO2 PHYH PHYHIP PIANP PIF1 PIK3AP1 PIK3C2B PIK3CD PIK3R5 PIM1 PIM2 PIMREG PIP4P2 PIP5K1B PIP5KL1 PIPOX PIR PITPNC1 PITPNM2 PKIA PKLR PKN1 PLA2G3 PLA2G4C PLA2G7 PLAAT1 PLAT PLAU PLAUR PLCB2 PLCG2 PLCH1 PLCXD1 PLCXD2 PLEKHA2 PLEKHB1 PLEKHF1 PLEKHG1 PLEKHG4 PLEKHH2 PLEKHO2 PLK3 PLPP2 PLPP7 PLPPR1 PLPPR2 PLPPR4 PLPPR5 PLS1 PLTP PLXDC1 PLXNA4 PMAIP1 PNMA2 PNMA3 PNMA6A PNMA8A PNMA8C PNPLA5 PNPT1 PODXL PODXL2 POLD2 POLR1B POLR1G POLR3E POLR3G POLR3K POPDC1 POPDC3 POU2F2 POU3F1 PPARGC1B PPAT PPCDC PPIF PPM1E PPM1J PPP1R14B PPP1R16B PPP1R17 PPP1R1A PPP1R1B PPP2R2B PPP2R2C PPP4R4 PPRC1 PRDM14 PRELID2 PRELID3A PRICKLE1 PRIM1 PRKAG2 PRKAR1B PRKCB PRKCG PRKCQ PRKG2 PRMT2IP PRMT3 PROK2 PROKR1 PROKR2 PROM1 PROSER2 PRPS1 PRR3 PRR36 PRR5 PRR5L PRR7 PRRG3 PRUNE2 PRXL2B PSAT1 PSD PSIP1 PSMB10 PSMB8 PSPH PSTK PTCD2 PTER PTGER2 PTP4A3 PTPN5 PTPRG PTPRN PTPRN2 PTPRO PTPRS PTPRZ1 PUS1 PUS7 PUSL1 PYCR1 PYCR2 PYGL PYGM QSOX2 QTGAL QTRT1 QTRT2 RAB17 RAB29 RAB38 RAB39A RAB39B RAB3A RAB3C RAB3IL1 RAB3IP RAB42 RAB6B RABEPK RABGAP1L RAC3 RAG1 RAMP2 RAP1GAP RAP1GAP2 RAPGEF3 RAPGEF4 RAPGEFL1 RARA RASA3 RASAL1 RASD2 RASGRP2 RASIP1 RASL11B RASSF4 RBBP8 RBFOX3 RBM11 RBPMS2 RCL1 RCN3 RCOR2 RDH12 RDH13 REEP2 REEP6 RELL2 REPS2 RET RFC2 RFESD RFLNB RFTN1 RFXAP RGMA RGMB RGS10 RGS17 RGS2 RGS7 RGS7BP RHBDF2 RHBDL3 RHEBL1 RHOH RHPN1 RHPN2 RIGI RILP RIMS3 RIMS4 RIN1 RINL RIPK2 RIPPLY3 RITA1 RMI2 RMND5B RNASET2 RND1 RND3 RNF125 RNF128 RNF138 RNF144B RNF150 RNF157 RNF175 RNF182 RNF212 RNF41 ROBO3 ROR1 RORB RPF2 RPL22L1 RPL39L RPP25 RPP40 RPS6KA2 RPS6KL1 RRAGD RRAS2 RRP12 RRP15 RRP1B RRP9 RSL1D1 RSPO4 RTEL1 RTN1 RTN4IP1 RTN4RL2 RUMY1 RUMY2 RUMY3 RUMY4 RUNDC3A RUVBL1 S100A4 S100A6 SACK1E SALL2 SAMD12 SAMD13 SAMHD1 SAP30 SARDH SARM1 SARS1 SASH1 SCAMP5 SCARB1 SCCPDH SCG5 SCGB3A2 SCHIP1 SCLY SCN1A SCN4A SCN4B SCN5A SCUBE1 SDAD1 SDC1 SDHAF3 SEC14L4 SEC14L5 SELENOV SEMA3A SEMA3G SEMA4B SEMA4D SEMA5B SEMA6B SEMA6C SEMG1 SEPHS1 SEPTIN3 SEPTIN4 SEPTIN5 SERPINA5 SERPINE1 SERPINF1 SERPINI1 SESN2 SETD4 SETSIP SFI1 SFMBT1 SFRP1 SFRP2 SFRP5 SFXN4 SH2B3 SH2D2A SH2D3A SH2D3C SH2D5 SH3GL2 SH3GL3 SH3RF3 SHC3 SHE SHF SHFL SHISA2 SHISA3 SHISAL1 SHLD1 SHMT2 SIPA1 SIT1 SKA3 SKIL SLAIN1 SLC12A8 SLC13A3 SLC15A2 SLC15A3 SLC16A12 SLC16A14 SLC17A9 SLC18A2 SLC18B1 SLC19A3 SLC1A1 SLC1A2 SLC1A4 SLC1A5 SLC20A1 SLC24A2 SLC24A3 SLC25A12 SLC25A19 SLC25A21 SLC25A42 SLC25A53 SLC27A1 SLC27A2 SLC27A6 SLC29A1 SLC2A6 SLC30A3 SLC34A2 SLC35G2 SLC38A4 SLC38A5 SLC39A14 SLC41A2 SLC43A1 SLC43A3 SLC45A3 SLC48A1 SLC4A10 SLC4A11 SLC4A4 SLC4A7 SLC51A SLC52A3 SLC68A1 SLC6A11 SLC6A15 SLC6A9 SLC7A1 SLC7A11 SLC8A2 SLC8B1 SLC9A5 SLCO1A2 SLCO3A1 SLCO5A1 SLFN13 SLIRP SLIT2 SLITRK3 SLITRK5 SLX9 SMIM3 SMOX SMPDL3B SMYD5 SNAI3 SNAP91 SNCA SNCAIP SNCB SNPH SNRPN SNTA1 SNTB1 SNTG2 SNX10 SOBP SOD3 SORBS1 SORBS2 SORCS1 SORD SOX10 SOX13 SOX2 SOX21 SOX3 SOX8 SP110 SP140L SP4 SP8 SPAG1 SPATA13 SPEG SPIB SPIRE1 SPOCK1 SPOCK2 SPRY1 SPRY4 SPTBN4 SRGAP1 SRGAP3 SRM SRPX SRRM3 SRXN1 SSTR2 ST3GAL3 ST3GAL5 ST6GAL1 ST6GAL2 ST6GALNAC4 ST8SIA1 ST8SIA3 ST8SIA5 STAC2 STAMBPL1 STAR STARD13 STARD5 STARD9 STAT3 STAT5A STAT5B STC2 STEAP1 STEAP2 STEAP3 STIMATE-MUSTN1 STK32A STK32B STK32C STK33 STMN2 STPG1 STRIP2 STUM STX1B STXBP1 STXBP5L STXBP6 SULT1C2 SULT4A1 SUSD3 SV2B SYCP2L SYN3 SYNGR3 SYP SYPL2 SYT11 SYT12 SYT13 SYT14 SYT16 SYT2 SYT3 SYT4 SYT6 SYT9 SYTL2 TAC1 TACC2 TACR3 TAF4B TAFA4 TAFA5 TANGO6 TAOK3 TAP1 TAP2 TARS1 TBC1D24 TBC1D30 TBC1D31 TBC1D4 TBC1D8 TBC1D8B TCEAL2 TCEAL7 TCEANC2 TCF15 TCF19 TCF24 TCF7L1 TCFL5 TCHH TCL1B TCN2 TDRD6 TEC TEK TENM2 TERF1 TERT TESC TESMIN TEX15 TFAP4 TFB1M TFDP2 TFPI2 TFRC TGFA TGIF1 THAP9 THBS2 THBS4 THEM4 THEMIS2 THNSL1 THSD7B THUMPD2 THY1 THYN1 TIFA TIMM44 TIMP4 TIPIN TLCD3B TLE2 TLL2 TM4SF18 TM7SF3 TMA16 TMC7 TMCO6 TMEM130 TMEM131L TMEM132B TMEM132D TMEM145 TMEM151B TMEM158 TMEM178A TMEM198 TMEM215 TMEM221 TMEM26 TMEM266 TMEM268 TMEM35B TMEM38A TMEM42 TMEM52 TMEM59L TMEM63C TMEM74 TMSB15A TMT1B TNFRSF10A TNFRSF10B TNFRSF12A TNFRSF8 TNFSF11 TNIK TNNI3 TNXB TOMM5 TOP1MT TOX TOX2 TOX3 TP53 TPCN1 TPST2 TRABD2A TRABD2B TRAF3 TRAIP TRAP1 TRHDE TRIB1 TRIB3 TRIM14 TRIM22 TRIM25 TRIM36 TRIM46 TRIM47 TRIM65 TRIM9 TRMT1 TRMT61A TRNP1 TRPC4 TRPM6 TSC22D3 TSEN15 TSEN2 TSGA10IP TSHZ3 TSPAN11 TSPAN17 TSPAN33 TSPAN4 TSPAN7 TSPO TTBK1 TTC23L TTC27 TTC39A TTC39B TTC9 TTLL12 TTLL6 TTYH1 TUBA4A TUBB3 TUBB4A TUBE1 TUBGCP3 TUNAR TVP23A TWIST2 TWNK TXLNG TXNIP TXNRD2 TYW1B UBE2L6 UBE2QL1 UBIAD1 UCHL1 UCK2 UGT8 ULBP1 ULBP3 UNC13A UNC13D UNC5A UNC5D URB2 USHBP1 USP13 USP2 USP31 USP44 USP45 USP49 UTF1 UTP20 UTP4 VAMP1 VARS1 VARS2 VASH2 VAT1L VAV3 VGLL3 VLDLR VOPP1 VRTN VSIG10 VSIG10L VSNL1 VSTM4 VWCE VWDE WARS1 WASF3 WDR12 WDR17 WDR3 WDR35 WDR43 WDR72 WDR74 WIF1 WIPF3 WNK2 WSCD1 XG XK XKR5 XKR7 XPOT YARS1 ZBED3 ZBTB3 ZBTB44 ZCCHC8 ZDHHC22 ZFAND4 ZFHX2 ZFHX4 ZFP69B ZFYVE28 ZIC2 ZIC3 ZIC5 ZMAT1 ZNF101 ZNF114 ZNF134 ZNF14 ZNF177 ZNF202 ZNF215 ZNF239 ZNF280C ZNF296 ZNF30 ZNF311 ZNF365 ZNF385C ZNF385D ZNF391 ZNF398 ZNF425 ZNF483 ZNF485 ZNF488 ZNF569 ZNF57 ZNF582 ZNF589 ZNF649 ZNF775 ZNF860 ZNF878 ZSCAN10

Column: elife-89367-supp3.xlsx-A_-_antibodies-List_of_antibodies_used_in_immunofluorescence_and_western_blotting_experiments
Genes (9): DLX5 GATA3 HAND1 NANOG PODXL POU5F1 SOX2 TBXT TFAP2A
